Gene lists read by software from the paper's tables and supplementary files (Rummagene). Names were converted to human gene symbols, whatever the organism studied; row order is not kept.

Genes (9): PRKACA RCAN2 CACNA1S CAMK2N1 CASQ2 HDAC11 RYR1 PITPNA ATP2A1
Column: mmc1.docx-0-Probe
Caption: Supplemental Fig. S1and Table S1

Paper: PMC8498465
